Paper: PMC5550000
Gene lists read by software from the paper's tables and supplementary files (Rummagene). Names were converted to human gene symbols, whatever the organism studied; row order is not kept.

Column: pgen.1006869.s033.xlsx-Table_S4-Unnamed_1; pgen.1006869.s032.xlsx-Sheet1-Unnamed_1
Caption: The marginal epistatic p-values for all significant mepiQTL as computed by MAPIT in the GEUVADIS data set using the genome-wide specific genetic relatedness matrix KGW.Strong significance of association for a particular SNP or locus was determined by using a gene specific Bonferroni-corrected significance p-value threshold P = 0.05/∑i si, where si is the number of cis-SNPs for gene i. Also listed are the corresponding genes whose expressions are associated.(XLSX)  Click here for additional data file
Genes (108): XYLT2, TRIM4, FAM167A, SUSD2, GPATCH1, SAXO2, SLFN5, TMEM106A, ERAP2, TGM5, EAF2, ZC2HC1A, RWDD3, ASRGL1, MEGF9, ZNF793, NSA2, AMIGO1, DHX58, RPS12, PPIL3, CSF2RB, TUBB6, AHI1, SNX32, FTSJ3, C1orf216, CDK2AP1, XRRA1, GJC1, SH3BP1, CLEC18A, TXNL4A, TIMCC, BTN3A2, SERPINB10, NT5C3B, HSBP1L1, ALMS1, PEX6, SCD5, PDLIM4, SAMD12, SLC10A7, PMM1, ATP23, SYNGR1, CASD1, KNOP1, ITGA7, POLR1E, DYNC2LI1, DNAJC15, POLI, SETD9, TMEM200A, NDUFAF1, CENPU, TTC38, TCTN2, GCSH, RPS26, SPATA20, CCDC163, IFIT5, PSMD11, ALDH8A1, HEATR6, CSTB, MYO1B, FAM53A, MRPS10, SLC18B1, PRKD1, MRPL36, ZNF266, TTBK2, RMI2, ZNF257, GBP3, ATP6V0A1, RIBC2, RNGTT, ULK4, ADAMTS7, SPRYD4, RAB15, QSOX1, MEI1, METTL27, IRX6, TIMM10, ZNF718, PLA2G4C, ARL16, MCM8, C1orf115, XKR9, MYBL2, METTL18, TEF, STOX1, PASK, MXRA7, CDIP1, ALDH7A1, NAPRT, ACOT4

Column: pgen.1006869.s031.xlsx-Table_S4-Unnamed_1
Caption: be found in Supporting Information (see S16B, S16C, S16D, S17A, S17B, and S17C Figs). **S6**  The marginal epistatic p-values for all significant mepiQTL as computed by MAPIT in the GEUVADIS data set using the cis-gene specific genetic relatedness matrix Kcis.Strong significance of association for a particular SNP or locus was determined by using a gene specific Bonferroni-corrected significance p-value threshold P = 0.05/∑i si, where si is the number of cis-SNPs for gene i. Also listed are the corresponding genes whose expressions are associated.(XLSX)  Click here for additional data file
Genes (196): ZNF429, EAF2, STK38L, GALR2, ARHGEF19, SAXO2, ACP6, SCARF2, MMUT, KLHL11, FAIM, GKAP1, HEBP2, SERPINB10, FAHD1, ZNF266, ZNFX1, ZSWIM7, GTSF1L, ZMYND12, C1orf216, SAMD12, RRP12, CHURC1, PIM1, TAPBPL, DCAF4, SAA2, AMOTL1, HEATR6, FAAP24, ARMC2, TRMT61B, ZNF782, TRIM44, ASRGL1, DNAJC15, ENOSF1, PPP1R1B, POLD3, ERAP1, ALDH7A1, MYBL2, DRC8, ZNF98, PEX6, DNAJC3, STX11, SOCS3, SIRAL2, POLR1E, CYP4V2, RBM28, PPA1, SUSD1, BTN3A2, MINDY4, SYNGR1, THG1L, ANKRD27, ANXA4, MRPS10, MMAB, TMT1B, ZNF607, NNT, BTN3A1, CAV2, NT5C3B, HLA-C, NMNAT3, KIF6, CCDC126, SPATA20, SRRM5, LARS2, S100A10, LRP6, RAB31, TCERG1, ZNF718, IFIT5, HIBADH, SLC18B1, CALM2, RMI2, RAB15, DHX32, SERPINB1, DTD1, NUDT2, TGM5, BICD2, SOD2, ZNF155, C1orf115, ELL, SINHCAF, AHI1, MFSD6, CLTCL1, MRPL19, SFXN2, IRAK1BP1, MYO6, FTSJ3, ARL16, ZNF492, ZNF391, GNRHR, IGLL1, THNSL2, KNOP1, ZNF846, SCCPDH, PRR4, HDHD2, GJC1, MAP3K7CL, NPEPPS, TMEM200A, METTL18, FRK, CSTB, PXDNL, TCTN2, STOX1, PLEKHA1, AEBP1, PHAF1, TUBB6, RPS26, YBEY, GCSH, CASD1, CENPQ, NT5E, ACOT4, ZBTB45, LDHC, PPP1R1A, RIBC2, PLA2G4C, OSM, ADA2, RAB23, CPNE1, ATP6V0A1, RPS12, TBC1D4, STIM2, WASF3, TTC32, SLC25A10, ORMDL3, SETD9, IGLL5, PKHD1L1, TTC38, PSMD11, TEF, VAMP5, PRKD1, NAA30, PBX4, GBP3, NSUN4, NPEPL1, SNX16, COPG2, GTF3A, PAX6, RTL10, MRPL21, TSHZ1, PASK, ZC2HC1A, SLC13A5, DHX38, RWDD3, POGLUT1, IRX6, NSA2, XKR9, TIMM10, CCDC163, TRIM4, SGCE, ULK4, STYXL1, SECISBP2L, TMEM106A, XRRA1, SLFN5, CHI3L2, MRPL36

Column: pgen.1006869.s034.xlsx-Table_S4-Unnamed_1
Caption: be found in Supporting Information (see S16B, S16C, S16D, S17A, S17B, and S17C Figs). S6–**S9**  The marginal epistatic p-values for all significant mepiQTL as computed by MAPIT in the GEUVADIS data set using the genome-wide specific genetic relatedness matrix KPop.Strong significance of association for a particular SNP or locus was determined by using a gene specific Bonferroni-corrected significance p-value threshold P = 0.05/∑i si, where si is the number of cis-SNPs for gene i. Also listed are the corresponding genes whose expressions are associated.(XLSX)  Click here for additional data file
Genes (156): CCDC163, CASD1, THG1L, PRRG4, MYO3B, SLC18B1, HDDC2, SAXO2, PRKD1, TBKBP1, ZNF589, MYO5A, PLA2G4C, MAP10, TPGS2, TIMM10, MXRA7, CFLAR, MRPL21, BTN3A2, RNGTT, CLEC18A, HEATR6, TMEM200A, IRX6, MRPL36, NDUFAF1, QSOX1, FAM53A, RPS26, PSMD11, RALB, NUDT2, TGM5, SETD9, TTC38, SUSD2, IFIT5, RPL36AL, SAMD12, RMI2, CBLN3, LIG4, FAHD1, VAMP5, SNX32, SMC1B, TTBK2, ASRGL1, RPS12, ULK4, XYLT2, TXNL4A, FAM167A, XKR9, ARL16, NT5C3B, TMEM38A, ZNF404, RAB15, ERAP2, GIMAP8, SCD5, PDLIM4, GJC1, NAPRT, SPRYD4, SERPINB10, SLC10A7, PM20D2, CENPU, METTL18, HACD3, TRIM4, POLI, PEX6, MEGF9, RPL14, TMEM38B, METTL27, SRR, ANKRD27, TMEM106A, FTSJ3, MCM8, AFTPH, KNOP1, ALDH8A1, MYBL2, CSTB, POLR1E, NIPAL2, PPIL3, CCDC126, CDIP1, ATP6V0A1, AMIGO1, CSF2RB, TUBB6, ITGA7, TCTN2, DAP, CENPQ, DYNC2LI1, MFSD6, ERAP1, CCDC85A, C1orf216, GPATCH1, CDK2AP1, FRK, MYO1B, MRPS10, DNA2, DENND11, SNU13, CTSH, IER5L, SPATA20, HSBP1L1, PRPF6, PMM1, XRRA1, RPS20, RWDD3, ATP23, ZNHIT3, SLFN5, EAF2, TIMCC, CTNNAL1, NSA2, DHX58, MEI1, SPATC1L, SYNGR1, PASK, PARP4, EIF2B2, MRPL39, ORMDL3, GBP3, DNAJC15, CAV2, COPG2, SLC2A12, GCSH, AHI1, TEF, ZNF718, ALDH7A1, ZNF266, STOX1, ZC2HC1A, SH3BP1, RIBC2
